Paper: PMC4400504
Source: Rummagene, which extracts columns of genes from supplementary tables. Genes are given as human symbols even where the study used another organism, and not in the table's order.

Column: sfs026.nxml--Day
Caption: output and body weight in the initial few days of life are summarized in **Table 1**  Change in body weight, oral and intravenous input, urine output and change in serum electrolytes in the initial few days of life of the affected babyaAfter birthD2D3D4D5D8D9D16
Genes (5): MAB21L3, DIO3, UBA7, CENPX, DIO2
